Paper: PMC10185564 (part 1 of 6)
Source: Rummagene, which extracts columns of genes from supplementary tables. Genes are given as human symbols even where the study used another organism, and not in the table's order.

Column: 41467_2023_38140_MOESM15_ESM.xlsx-S66_MHCg_all-ensemblID
Caption: and 251 transcripts with 136 unique genes allowing the same statistical thresholds (Supplementary Data **66**)  Supplementary Dataset 66-71
Genes (107): HLA-DMA, BAK1, H4C1, DAXX, OR2B6, C6orf47, H1-5, CLIC1, H2AC12, ZSCAN9, H4C13, MICB, TRIM27, VARS1, H4C9, HSPA1B, H1-2, ZNF322, ZSCAN16, HSPA1L, NKAPL, H2BC11, ZNF165, ZSCAN23, H3C6, HLA-C, CCHCR1, ZSCAN26, AGER, ATAT1, PRSS16, EHMT2, HLA-DOA, RNF39, HLA-DRB5, BTN3A1, VARS2, ABHD16A, HLA-G, BTN3A3, ZBTB22, B3GALT4, H3C11, PGBD1, SLC39A7, H4C8, RXRB, H2BC14, DDR1, PHF1, MPIG6B, HLA-DQA1, H2AC4, CUTA, DXO, H2AC16, ZKSCAN8, H2BC9, H2BC15, H2BC12, LY6G6C, DDAH2, UQCC2, LEMD2, AIF1, TAP2, ZNF391, GPANK1, CSNK2B, PPT2, OR2B2, H2BC6, TRIM40, ATF6B, BTN2A1, SKIC2, H2AC11, ITPR3, HLA-DQB1, HMGN4, HLA-DRB1, VPS52, H1-3, TAP1, BTN3A2, HLA-B, MICA, H2BC17, HSD17B8, H2AC13, ZNF184, RING1, BTN2A2, H2AC6, AGPAT1, C2, MRPS18B, ZSCAN31, TRIM26, TNXB, PSMB9, IP6K3, WHR1, ZSCAN12, CFB, ZKSCAN4, PSMB8

Column: 41467_2023_38140_MOESM15_ESM.xlsx-S66_MHCg_all-ID
Caption: and 251 transcripts with 136 unique genes allowing the same statistical thresholds (Supplementary Data **66**)  Supplementary Dataset 66-71
Genes (107): ATAT1, C2, CSNK2B, H2BC14, H2AC13, PPT2, ITPR3, VPS52, H2BC15, EHMT2, H2AC6, OR2B2, PHF1, HLA-DRB1, HLA-DOA, H3C6, AGER, ZSCAN23, PGBD1, HSD17B8, AGPAT1, VARS1, H4C13, NKAPL, MPIG6B, ZSCAN12, CLIC1, SLC39A7, H1-5, ZNF184, H2AC4, H1-2, H2AC12, DDR1, ATF6B, CFB, IP6K3, ZSCAN9, AIF1, TRIM26, WHR1, HFE, MICA, HLA-DRB5, H2AC16, HSPA1L, BTN3A1, TAP1, BTN3A2, BTN2A1, BAK1, HLA-G, PSMB8, ZBTB22, HSPA1B, C6orf47, HLA-DQA1, LY6G6C, OR2B6, ZKSCAN8, H2BC17, ZNF391, PRSS16, VARS2, HLA-B, TNXB, H4C9, RING1, DDAH2, SKIC2, TAP2, H1-3, B3GALT4, HLA-DMA, MRPS18B, TRIM27, ZSCAN26, H4C1, ZNF322, GPANK1, CUTA, H4C8, DXO, UQCC2, H2BC11, PSMB9, DAXX, ZSCAN16, LEMD2, HMGN4, RXRB, HLA-C, H3C11, ZSCAN31, HLA-DQB1, MICB, ABHD16A, H2BC9, TRIM40, H2BC12, H2AC11, BTN2A2, ZKSCAN4, RNF39, ZNF165, CCHCR1, BTN3A3

Column: 41467_2023_38140_MOESM15_ESM.xlsx-S67_MHCg_female-ensemblID
Caption: and 251 transcripts with 136 unique genes allowing the same statistical thresholds (Supplementary Data **66**)  Supplementary Dataset 66-71
Genes (102): BTN3A1, DAXX, H2AC14, H2BC15, FLOT1, ATAT1, TAPBP, HSPA1B, MICB, BAK1, H4C6, ZKSCAN8, HLA-DRB5, H3C12, NOTCH4, KIFC1, ZSCAN9, RNF5, CLIC1, H2AC17, ZKSCAN3, SLC44A4, TRIM40, H2BC13, OR2B2, H3C10, H2AC13, H2AC12, H1-5, LY6G6C, CCHCR1, H2BC11, HLA-DRB1, H2AC16, ZNF165, SLC39A7, LEMD2, H1-2, H2BC7, GPSM3, H2BC17, TRIM27, PGBD1, PSMB8, H4C3, TUBB, IP6K3, BAG6, TNXB, BTN3A2, RGL2, HFE, H4C5, H2BC14, ZSCAN16, TAP2, SKIC2, H1-3, H4C1, ZNF184, DDR1, VARS2, H2AC11, ZSCAN23, AGER, ITPR3, NELFE, MDC1, C2, TRIM26, H4C8, MRPS18B, BTN3A3, IER3, H3C1, C6orf136, HLA-C, HLA-DQB1, NEU1, MICA, HLA-DQA1, DDAH2, ZSCAN31, H2BC5, HLA-G, H4C2, CSNK2B, H2AC6, PBX2, ZKSCAN4, TAP1, DHX16, MPIG6B, H2BC3, RXRB, H3C6, PSMB9, LY6G5B, NKAPL, PRSS16, H4C13, H1-4

Column: 41467_2023_38140_MOESM15_ESM.xlsx-S67_MHCg_female-ID
Caption: and 251 transcripts with 136 unique genes allowing the same statistical thresholds (Supplementary Data **66**)  Supplementary Dataset 66-71
Genes (102): HSPA1B, ZNF165, ZKSCAN8, PSMB9, RNF5, H4C2, ZSCAN9, H2BC3, DDAH2, BAG6, MRPS18B, HLA-G, TAP2, BAK1, RXRB, H1-5, PBX2, LY6G6C, H2AC13, TRIM40, TNXB, H4C1, H2BC15, DHX16, SKIC2, DAXX, BTN3A3, NOTCH4, DDR1, HFE, MPIG6B, TUBB, MICA, NKAPL, VARS2, H4C8, H4C5, BTN3A1, H1-3, FLOT1, ITPR3, MICB, PRSS16, SLC44A4, SLC39A7, CSNK2B, ZKSCAN4, H2AC11, H2BC17, C2, H2AC12, H2BC5, TAP1, H2AC14, IER3, CLIC1, H2BC13, LY6G5B, HLA-DRB5, ATAT1, H1-2, OR2B2, HLA-C, ZSCAN23, AGER, C6orf136, H3C6, H4C13, ZKSCAN3, H4C6, NELFE, GPSM3, HLA-DQB1, H3C3, ZSCAN16, H2AC16, RGL2, IP6K3, MDC1, ZNF184, BTN3A2, PGBD1, TRIM26, HLA-DRB1, H2AC6, H3C10, TAPBP, H3C1, H2AC17, H2BC11, CCHCR1, H1-4, H3C12, LEMD2, TRIM27, H4C3, HLA-DQA1, H2BC14, KIFC1, NEU1, PSMB8, ZSCAN31

Column: 41467_2023_38140_MOESM15_ESM.xlsx-S68_MHCg_male-ensemblID
Caption: and 251 transcripts with 136 unique genes allowing the same statistical thresholds (Supplementary Data **66**)  Supplementary Dataset 66-71
Genes (102): H2BC14, WHR1, H2AC13, LST1, H4C9, BTN2A2, ITPR3, ZKSCAN3, H3C8, B3GALT4, H2BC5, SLC39A7, GPSM3, H1-2, GPANK1, ATF6B, H3C6, H4C3, HSPA1L, BRD2, DDR1, CUTA, H2AC14, RNF5, IP6K3, ZNF165, ZSCAN23, HSD17B8, PSMB8, H2BC11, VPS52, KIFC1, ZKSCAN8, DDAH2, LY6G6C, UQCC2, WDR46, BTN3A2, BTN3A3, H3C12, ZSCAN9, AGPAT1, AGER, CFB, H1-3, PRSS16, ZKSCAN4, PHF1, SKIC2, COL11A2, CCHCR1, H2BC17, H2BC7, OR2B2, H2AC8, H3C7, HLA-C, BAG6, BTN2A1, NKAPL, HLA-DRB5, TRIM27, H2BC3, H2BC10, OR2B6, H4C4, H2BC15, BTN3A1, HLA-DRB1, H4C13, LEMD2, H2AC4, MICB, NFKBIL1, ZNF184, H3C11, H4C6, ABHD16A, HSPA1A, MRPS18B, ZBTB22, NELFE, MPIG6B, TRIM40, ZNF322, CSNK2B, APOM, H4C12, BAK1, H4C1, C6orf47, PPP1R11, HLA-DQB1, ZNF391, RNF39, HSPA1B, TAP1, HLA-DPA1, DXO, NRM, AIF1, ZSCAN16

Column: 41467_2023_38140_MOESM15_ESM.xlsx-S68_MHCg_male-ID
Caption: and 251 transcripts with 136 unique genes allowing the same statistical thresholds (Supplementary Data **66**)  Supplementary Dataset 66-71
Genes (102): H1-2, ZNF322, H2BC14, ZNF391, BAG6, H3C12, HLA-C, WDR46, HSPA1L, GPSM3, CFB, ZSCAN23, B3GALT4, MRPS18B, BTN3A1, H2BC17, ZSCAN9, LEMD2, BTN2A1, ATF6B, HSPA1B, ZSCAN16, ZNF184, HSPA1A, DDAH2, NRM, DXO, TRIM40, CCHCR1, OR2B2, APOM, PSMB8, H3C7, CUTA, BRD2, AGER, LST1, IP6K3, RNF39, H2AC8, H3C11, HLA-DQB1, TRIM27, COL11A2, H3C8, C6orf47, HFE, ZNF165, H2AC4, H1-3, BTN3A3, BTN2A2, H4C3, H2BC11, MICB, WHR1, H2BC15, AIF1, AGPAT1, BTN3A2, HLA-DRB5, H4C4, HLA-DRB1, HSD17B8, GPANK1, H4C6, H4C13, NFKBIL1, H2AC13, NELFE, SKIC2, DDR1, H3C6, ZKSCAN4, NKAPL, TAP1, HLA-DPA1, ABHD16A, PRSS16, ITPR3, H2BC3, UQCC2, H4C12, VPS52, MPIG6B, H2BC5, ZKSCAN8, SLC39A7, H4C9, H3C2, H2AC14, H4C1, BAK1, PPP1R11, CSNK2B, LY6G6C, PHF1, OR2B6, ZKSCAN3, ZBTB22, RNF5, KIFC1

Column: 41467_2023_38140_MOESM15_ESM.xlsx-S69_MHCtx_all-ensemblID
Caption: and 251 transcripts with 136 unique genes allowing the same statistical thresholds (Supplementary Data **66**)  Supplementary Dataset 66-71
Genes (141): RXRB, H1-2, H2AC6, H2BC17, H4C3, HLA-C, LST1, TAPBP, DDX39B, HMGN4, HLA-B, PRSS16, WDR46, BAG6, PBX2, TAP2, WHR1, VARS1, MDC1, EGFL8, H4C5, HSD17B8, BAK1, LY6G5B, H2BC4, H1-6, ZKSCAN3, HLA-DMB, PPT2, LY6G6C, ZBTB22, H1-5, PSMB9, H2BC10, PRRC2A, H4C8, HLA-DRB1, H2AC13, HLA-DPA1, ZSCAN26, PHF1, HLA-DQB1, HLA-DRB5, FLOT1, IER3, H1-3, H2BC11, H2AC4, H4C6, H2BC14, CLIC1, ZKSCAN8, H3C1, H4C13, DDR1, TNXB, CFB, ABT1, NEU1, ZNF322, H3C6, VARS2, DDAH2, RING1, VPS52, TRIM27, ATF6B, H2AC14, RPS18, ZNF165, NELFE, CUTA, EHMT2, H2BC13, RNF5, GTF2H4, H3C12, DAXX, AIF1, UQCC2, RGL2, MRPS18B, SKIC2, H2BC8, PSMB8, H2AC8, BTN3A2, SLC39A7, H4C11, POLR1H, ZSCAN9, TUBB, AGPAT1, B3GALT4, HLA-A, NOTCH4, DXO, ITPR3, PPP1R10, PFDN6, H4C2, FKBPL, H2AC11, HSPA1B, DHX16, PPP1R11, HLA-G, C2, H2BC6, CSNK2B, H2BC7, HLA-F, H4C1, H4C4, HLA-DPB1, H3C8, H2BC5, GPANK1, ZKSCAN4, ABHD16A, C6orf136, H2AC16, NFKBIL1, H3C7, C6orf47, LEMD2, H3C11, H1-4, H3C4, IP6K3, TRIM26, TAP1, HLA-DRA, H4C9, LSM2, H2AC17, H2AC7, SYNGAP1, BRD2, TRIM40, H2BC15

Column: 41467_2023_38140_MOESM15_ESM.xlsx-S69_MHCtx_all-ID
Caption: and 251 transcripts with 136 unique genes allowing the same statistical thresholds (Supplementary Data **66**)  Supplementary Dataset 66-71
Genes (139): H3C1, H1-6, ZSCAN26, H4C2, MRPS18B, TNXB, HSD17B8, H3C2, SYNGAP1, H4C9, DHX16, UQCC2, ZSCAN9, AIF1, ZBTB22, VPS52, HLA-DMB, HLA-B, H1-3, H4C8, PPP1R10, PBX2, H2AC6, CSNK2B, IP6K3, H1-2, RGL2, TRIM27, LST1, BAG6, HLA-C, DDX39B, H2AC11, VARS2, ABT1, TRIM26, FKBPL, SLC39A7, ZKSCAN8, H1-5, GTF2H4, LY6G5B, H2AC8, EHMT2, ABHD16A, VARS1, PPP1R11, H3C4, HLA-DRB5, DXO, HLA-F, H3C3, ZKSCAN3, RNF5, WDR46, CFB, RXRB, GPANK1, H4C13, H4C11, PHF1, H4C3, HMGN4, NOTCH4, HLA-DRB1, H2AC17, H2BC15, H2BC17, H2AC13, H2AC14, HSPA1B, H3C7, H3C6, H3C8, FLOT1, H4C5, H2AC16, TAP1, RING1, H4C1, HLA-G, RPS18, HLA-DQB1, ATF6B, POLR1H, H1-4, PRRC2A, SKIC2, NFKBIL1, TUBB, H4C6, H4C4, B3GALT4, CUTA, AGPAT1, TAP2, TRIM40, TAPBP, EGFL8, HFE, BTN3A2, H2BC11, BAK1, DDR1, ZKSCAN4, H3C11, HLA-DRA, ZNF322, CLIC1, PPT2, C6orf47, H3C12, C2, DDAH2, H2AC4, HLA-DPB1, WHR1, ZNF165, IER3, PSMB9, H2BC5, PRSS16, ITPR3, NELFE, HLA-DPA1, H2AC7, PFDN6, MDC1, LEMD2, LY6G6C, BRD2, H2BC13, NEU1, PSMB8, HLA-A, LSM2, H2BC14, DAXX, C6orf136

Column: 41467_2023_38140_MOESM15_ESM.xlsx-S70_MHCtx_female-ensemblID
Caption: and 251 transcripts with 136 unique genes allowing the same statistical thresholds (Supplementary Data **66**)  Supplementary Dataset 66-71
Genes (107): BTN3A2, PPP1R11, H1-5, H4C9, PPP1R18, RNF5, WHR1, ZSCAN26, SLC39A7, TNXB, H2BC4, KIFC1, MSH5, HLA-DRA, LSM2, CLIC1, HLA-DRB1, IER3, HMGN4, H2AC16, RPS18, H1-2, TRIM26, EGFL8, H2AC7, SYNGAP1, H4C6, ZSCAN9, GPANK1, TRIM27, NEU1, PSMB8, DAXX, NFKBIL1, PPT2, HSPA1B, H4C2, LEMD2, H2BC11, H3C6, HLA-C, ITPR3, LST1, H3C12, RGL2, H3C4, BAK1, ZKSCAN3, DHX16, H2AC17, ATF6B, WDR46, HLA-G, ZNF165, NOTCH4, FLOT1, HLA-A, H4C8, H2AC11, C6orf136, TAP1, H2BC5, TRIM40, C2, DDX39B, VPS52, PRRC2A, HLA-DQB1, H1-3, NELFE, H2BC15, MDC1, PSMB9, H2AC13, POLR1H, H2AC6, PHF1, AIF1, CFB, HLA-F, ZKSCAN4, H2AC14, TUBB, CUTA, VARS2, HLA-DPB1, H4C11, SKIC2, ABT1, ZNF322, BRD2, VARS1, AGPAT1, BAG6, DDR1, DXO, PBX2, PRSS16, HFE, HLA-DMB, ZBTB22, HLA-B, H4C13, HLA-DPA1, IP6K3, TAPBP, ABHD16A

Column: 41467_2023_38140_MOESM15_ESM.xlsx-S70_MHCtx_female-ID
Caption: and 251 transcripts with 136 unique genes allowing the same statistical thresholds (Supplementary Data **66**)  Supplementary Dataset 66-71
Genes (106): H2AC14, HLA-F, GPANK1, RPS18, TAPBP, H2BC15, BRD2, HLA-DPA1, ITPR3, PSMB9, PBX2, DAXX, BAK1, TUBB, H1-3, KIFC1, H2AC13, C6orf136, PPP1R11, POLR1H, DDR1, VARS2, HLA-DRA, ZKSCAN3, FLOT1, CUTA, ZNF165, H1-5, ABHD16A, DXO, VARS1, PPP1R18, ZKSCAN4, H2AC17, ZSCAN9, LST1, H4C2, ATF6B, MDC1, PRRC2A, MSH5, NFKBIL1, IER3, LEMD2, TNXB, H4C8, AIF1, H3C6, NELFE, WHR1, H4C13, HFE, BAG6, NEU1, PHF1, SYNGAP1, H3C4, WDR46, HLA-A, HLA-DPB1, VPS52, DDX39B, SLC39A7, HLA-C, H4C9, TRIM27, PPT2, H1-2, H2BC11, PRSS16, H2BC5, ZBTB22, TAP1, HSPA1B, TRIM40, ZNF322, ZSCAN26, RGL2, DHX16, SKIC2, HMGN4, HLA-DRB1, NOTCH4, TRIM26, AGPAT1, HLA-G, PSMB8, RNF5, CLIC1, H2AC16, LSM2, HLA-B, H2AC11, C2, H3C12, ABT1, H4C6, HLA-DMB, H2AC7, H4C11, IP6K3, H2AC6, HLA-DQB1, EGFL8, CFB, BTN3A2

Column: 41467_2023_38140_MOESM15_ESM.xlsx-S71_MHCtx_male-ensemblID
Caption: and 251 transcripts with 136 unique genes allowing the same statistical thresholds (Supplementary Data **66**)  Supplementary Dataset 66-71
Genes (113): SLC39A7, H4C8, FLOT1, H2BC5, MDC1, NELFE, H3C12, LST1, PBX2, H4C11, H1-4, HMGN4, H1-5, H2AC16, HLA-A, TNXB, HLA-DMB, RGL2, HLA-G, H2AC8, TRIM40, H4C13, RXRB, IP6K3, FKBPL, LY6G5B, TRIM27, H4C9, PHF1, C6orf136, HSPA1B, PRSS16, TAP2, H4C3, ZKSCAN4, DAXX, DDX39B, ATF6B, H2BC11, POLR1H, BAG6, DDR1, BAK1, H3C7, WHR1, UQCC2, H2BC8, CSNK2B, GPANK1, TRIM26, HLA-DRB1, NEU1, H2AC7, H1-2, H2BC15, NFKBIL1, HLA-DQB1, ZSCAN9, H4C1, HSPA1A, BTN3A1, ZKSCAN8, VARS2, H2BC6, B3GALT4, H2BC17, PFDN6, BRD2, ZNF322, HSD17B8, H2AC6, RNF5, AIF1, C2, H2BC3, ZBTB22, ZNF165, ZKSCAN3, HLA-F, RPS18, LY6G6C, EHMT2, HLA-B, H4C6, ABHD16A, PPT2, ITPR3, LEMD2, MSH5, HLA-C, CUTA, VPS52, H2AC13, NOTCH4, H3C8, LSM2, PRRC2A, PSMB8, H2BC9, HLA-DRB5, H4C4, TUBB, DDAH2, VARS1, H4C2, SKIC2, TAPBP, WDR46, EGFL8, H3C6, CFB, KIFC1, SYNGAP1

Column: 41467_2023_38140_MOESM15_ESM.xlsx-S71_MHCtx_male-ID
Caption: and 251 transcripts with 136 unique genes allowing the same statistical thresholds (Supplementary Data **66**)  Supplementary Dataset 66-71
Genes (112): ITPR3, FKBPL, NFKBIL1, PSMB8, H2BC5, ZKSCAN3, ATF6B, H3C2, H4C2, CUTA, WHR1, H2AC7, H4C3, HLA-C, MDC1, HSPA1B, NELFE, TRIM26, HLA-DRB1, AIF1, H4C1, PHF1, GPANK1, KIFC1, RPS18, H2AC16, PPT2, BAG6, MSH5, EHMT2, PRSS16, HMGN4, EGFL8, HLA-B, HLA-G, RNF5, HSPA1A, H2AC6, HSD17B8, HLA-DRB5, PRRC2A, HLA-A, LEMD2, C2, SKIC2, H1-2, H3C8, ZNF322, H4C11, IP6K3, H2BC9, ZBTB22, H2BC11, DAXX, H4C9, NEU1, RGL2, SYNGAP1, H4C4, TRIM27, RXRB, VARS2, H4C13, H1-4, CSNK2B, H1-5, ZNF165, TAP2, UQCC2, NOTCH4, C6orf136, H3C6, H2BC15, H2AC8, HLA-F, DDX39B, LST1, H4C6, FLOT1, DDAH2, HLA-DMB, VPS52, LY6G5B, H4C8, ZKSCAN8, TNXB, TUBB, TRIM40, CFB, H2AC13, DDR1, BAK1, H3C7, POLR1H, SLC39A7, LY6G6C, BRD2, HLA-DQB1, PFDN6, TAPBP, WDR46, B3GALT4, BTN3A1, ZKSCAN4, VARS1, H2BC3, H2BC17, H3C12, PBX2, ZSCAN9, LSM2, ABHD16A

Column: 41467_2023_38140_MOESM4_ESM.xlsx-S3_TWASgenes_Bonf05-ensemblID
Caption: Fastq files from **1**  Supplementary Dataset 1-13
Genes (69): PPME1, NRGN, KIAA0319L, HYI, NT5C2, RPL13, ASPG, SLC68A1, C1orf216, OR8D1, SLC43A2, RFTN2, THAP3, DCTPP1, WBP2NL, RPS10, INO80E, TRIM8, ZNF408, GNB2, ARFGAP2, GLTP, MRPS18A, SPCS3, ALPK3, TNNC1, UBE2D2, EIF5, MAN2A1, TMTC1, TFAP2E, RNF38, LUC7L2, SFMBT1, BZW1, MAIP1, ZFYVE21, VSIG2, ESAM, C2CD3, SFXN2, ARHGAP27, RALGAPB, CEBPZ, BAP1, SRF, OR8D2, IRF3, CREB3L4, ELAC2, MSL2, MARK3, PALS2, RILPL2, PSMA4, SLC27A3, RFT1, MFAP3, GLYCTK, PHF7, PLA2G15, CCNYL1, MAPK3, FRMPD1, UCP3, RCBTB1, CCDC62, CRK, TRMT61A

Column: 41467_2023_38140_MOESM4_ESM.xlsx-S3_TWASgenes_Bonf05-Symbol
Caption: Fastq files from **1**  Supplementary Dataset 1-13
Genes (67): THAP3, NRGN, MSL2, RFT1, GNB2, BAP1, ZNF408, PPME1, IRF3, CRK, ZFYVE21, ESAM, SRF, CREB3L4, TMTC1, CEBPZ, DCTPP1, FRMPD1, ARFGAP2, SLC68A1, LUC7L2, PSMA4, GLYCTK, SPCS3, ASPG, RNF38, RCBTB1, WBP2NL, CCNYL1, SFXN2, OR8D2, EIF5, SFMBT1, SLC27A3, MAN2A1, UBE2D2, HYI, VSIG2, RILPL2, TNNC1, C2CD3, NT5C2, ARHGAP27, TRMT61A, GLTP, PLA2G15, MRPS18A, RALGAPB, RFTN2, C1orf216, CCDC62, RPL13, MFAP3, INO80E, BZW1, ELAC2, MARK3, OR8D1, RPS10, TFAP2E, ALPK3, MAPK3, PHF7, UCP3, KIAA0319L, SLC43A2, TRIM8

Column: 41467_2023_38140_MOESM4_ESM.xlsx-S5_TWAStx_Bonf05-ensemblID
Caption: Fastq files from **1**  Supplementary Dataset 1-13
Genes (152): EMC2, SLC39A13, MNT, LRRC37A, HARS2, LIPT2, USP38, NDUFA13, MAPKAPK3, IQGAP1, GPATCH11, NDUFA6, MAIP1, JTB, SERPINF1, CISD2, MVP, PIK3C2B, NCK1, PRKD3, ATP5MK, CUL3, MAPK3, STAG1, ZNF592, TSR1, BZW1, NSF, PGAP1, IPO13, SNU13, PTPRF, REEP2, SRA1, STAB1, GABBR2, HSPE1-MOB4, FES, EMB, SLC19A1, WBP1L, FURIN, PPP4C, XPNPEP3, SPG7, SMYD4, MRM2, C2CD3, ATP2A2, GOLGA4, PJA2, ARHGAP27, BBX, GAB1, MOB4, FICD, SNX8, SMARCA4, EPN2, EIF2B1, MED19, KIAA0319L, GALNT10, SRPK2, MARK3, YPEL3, TBL1XR1, LARP4, CRTC2, EIF4E2, CLP1, SFMBT1, SLTM, NEK4, GID4, SART3, SF3B1, MTRFR, PPME1, KLC1, NDUFS3, PARP8, CHMP1A, PTP4A1, SH3RF1, BAZ2A, UBE2D3, ARL6IP4, TMEM184A, PPP2R3A, MAN2A2, CD47, BAP1, RFTN2, TKT, IK, VPS29, CTNNA1, ATF4, VPS33B, GFUS, ANAPC7, NT5DC2, VPS45, ATP2B1, VPS13C, VSIG2, DESI1, GNL3, SEMA3B, XRCC6, PIP4K2C, PBRM1, PGM3, PPP2R5D, MATR3, MAN2A1, ANKRD11, ATP6V0B, NT5C2, NISCH, KANSL1, RPL3, CYB561D2, TNNC1, UQCC5, SPIRE2, DGKZ, RPS17, MAD1L1, ZNF664, CTNND1, WDR6, SLC68A1, GRAMD1B, CDK10, PSMA4, CNOT1, EIF3B, EIF5, CTDSPL, NDUFA2, RPL23A, ESAM, EPM2AIP1, FANCA, INO80E, REV3L, PPP1R13B, DPH1, PLCL2, RCCD1

Column: 41467_2023_38140_MOESM4_ESM.xlsx-S5_TWAStx_Bonf05-ID
Caption: Fastq files from **1**  Supplementary Dataset 1-13
Genes (152): PRKD3, REEP2, PGM3, XPNPEP3, PLCL2, TMEM184A, ATP5MK, GABBR2, KCTD13, DPH1, GID4, GNL3, MTRFR, INO80E, USP38, MAPK3, STAG1, SMARCA4, RFTN2, LIPT2, RPL23A, GPATCH11, HSPE1-MOB4, BAZ2A, CYB561D2, JTB, ANAPC7, SLC68A1, YPEL3, PGAP1, ATF4, SH3RF1, NDUFA13, PIP4K2C, NCK1, EPN2, ATP2A2, IQGAP1, TNNC1, PPME1, CTDSPL, EIF2B1, SART3, RPL3, KIAA0319L, VPS13C, CTNND1, SPIRE2, EIF4E2, NT5C2, PIK3C2B, PSMA4, EPM2AIP1, LRRC37A, MVP, CTNNA1, SF3B1, RCCD1, NDUFA6, NT5DC2, WDR6, MAD1L1, EMC2, VPS29, PTP4A1, TBL1XR1, FANCA, SMYD4, PTPRF, RPS17, IK, SEMA3B, MOB4, ARHGAP27, SLTM, DESI1, ZNF664, SFMBT1, TKT, PPP2R5D, CD47, SLC19A1, ESAM, NISCH, IPO13, MAPKAPK3, CLP1, NSF, SNX8, TSR1, GALNT10, PARP8, PPP4C, VSIG2, NEK4, UQCC5, BBX, DGKZ, NDUFA2, C2CD3, LARP4, GFUS, STAB1, VPS45, SRPK2, CHMP1A, CUL3, MAN2A2, CRTC2, HARS2, BAP1, REV3L, XRCC6, ZNF592, WBP1L, PJA2, GAB1, PPP1R13B, SRA1, ATP6V0B, EIF3B, PPP2R3A, EIF5, SLC39A13, KLC1, PBRM1, UBE2D3, NDUFS3, GOLGA4, FES, SERPINF1, FICD, FURIN, MRM2, BZW1, CISD2, CNOT1, CDK10, MATR3, MED19, VPS33B, MARK3, KANSL1, MAN2A1, ATP2B1, SPG7, ARL6IP4, ANKRD11, EMB, MNT, SNU13, GRAMD1B

Column: 41467_2023_38140_MOESM4_ESM.xlsx-S6_uniquegenes_tx-A_ALL_PLACENTAL_TWAS_GENES_AND_TRANSCRIPTS_ASSOCIATED_WITH_SCHIZOPHRENIA_IN_THE_WHOLE_SAMPLE
Caption: Fastq files from **1**  Supplementary Dataset 1-13
Genes (201): CEBPZ, CD47, MVP, NT5DC2, CUL3, TMTC1, PGM3, SLC39A13, IPO13, CDK10, GLTP, MFAP3, CNOT1, LUC7L2, PGAP1, GNB2, SPG7, ATF4, RFTN2, EIF4E2, SERPINF1, NRGN, CRTC2, OR8D2, ATP5MK, GABBR2, TMEM184A, ATP6V0B, XRCC6, FANCA, TSR1, CCDC62, RCBTB1, SEMA3B, SLTM, PTP4A1, GFUS, WDR6, YPEL3, ATP2B1, EIF3B, VPS29, USP38, SRA1, UBE2D3, CTNNA1, CREB3L4, PBRM1, MATR3, KLC1, MAN2A2, BAZ2A, ANKRD11, LRRC37A, KANSL1, MTRFR, CTNND1, PPP2R3A, PPP4C, PPP2R5D, WBP1L, RPS10, SLC19A1, VPS45, TNNC1, DPH1, SFMBT1, EPM2AIP1, RPL13, ZNF408, MRM2, DESI1, CYB561D2, NDUFA6, MARK3, EMB, MOB4, LARP4, ZNF664, PTPRF, OR8D1, GID4, EIF2B1, RCCD1, PLCL2, MRPS18A, RFT1, SLC68A1, GNL3, SPCS3, SNU13, WBP2NL, SART3, FRMPD1, ASPG, SMARCA4, BAP1, XPNPEP3, VPS33B, ANAPC7, PPME1, TFAP2E, PPP1R13B, PHF7, MSL2, ZFYVE21, ARFGAP2, SNX8, PALS2, RPS17, MAPKAPK3, DGKZ, PJA2, GLYCTK, MAIP1, PARP8, PRKD3, SLC43A2, FES, IRF3, SH3RF1, ARHGAP27, JTB, GALNT10, GPATCH11, GOLGA4, SF3B1, EIF5, CLP1, PLA2G15, SLC27A3, REV3L, HARS2, RALGAPB, HSPE1-MOB4, EPN2, LIPT2, MAN2A1, NDUFA2, UQCC5, CTDSPL, SPIRE2, GRAMD1B, C2CD3, PIP4K2C, CISD2, IQGAP1, FICD, GAB1, NDUFA13, NT5C2, ELAC2, HYI, MED19, MAPK3, SRF, KIAA0319L, ATP2A2, PIK3C2B, TRIM8, SFXN2, FURIN, ARL6IP4, MAD1L1, BZW1, NCK1, SMYD4, IK, TBL1XR1, STAG1, SRPK2, ESAM, NEK4, CHMP1A, VPS13C, TKT, BBX, RNF38, ALPK3, NDUFS3, RILPL2, EMC2, DCTPP1, TRMT61A, INO80E, NISCH, UCP3, C1orf216, CCNYL1, STAB1, PSMA4, NSF, VSIG2, CRK, RPL23A, RPL3, UBE2D2, MNT, THAP3, REEP2, ZNF592

Column: 41467_2023_38140_MOESM4_ESM.xlsx-S6_uniquegenes_tx-Unnamed_1; 41467_2023_38140_MOESM4_ESM.xlsx-S6_uniquegenes_tx-Unnamed_16
Caption: Fastq files from **1**  Supplementary Dataset 1-13
Genes (201): SRA1, SLC68A1, CTNNA1, TKT, KANSL1, OR8D1, RNF38, USP38, CUL3, ANAPC7, FRMPD1, TNNC1, CCDC62, HYI, DCTPP1, NDUFA13, RCCD1, PGAP1, HARS2, MATR3, GLTP, MNT, C2CD3, BZW1, GNB2, MAD1L1, RALGAPB, UBE2D2, BAZ2A, MED19, SPG7, VPS45, SPCS3, RPL3, CDK10, ARHGAP27, KLC1, PRKD3, NDUFA6, GABBR2, MARK3, ATP2A2, TBL1XR1, VPS13C, TRIM8, ATF4, JTB, CD47, PGM3, SLTM, RPS17, CHMP1A, EPM2AIP1, NISCH, SLC43A2, CISD2, SFMBT1, PPP4C, SLC19A1, DESI1, WBP2NL, FANCA, ZNF592, KIAA0319L, TRMT61A, CCNYL1, GFUS, ATP2B1, CRTC2, RFTN2, PLA2G15, PJA2, ZNF408, STAB1, ID1, XPNPEP3, FES, MRPS18A, ARL6IP4, IK, DPH1, THAP3, C1orf216, PIK3C2B, TMTC1, RFT1, SRPK2, MSL2, EIF4E2, ATP5MK, UCP3, RCBTB1, WDR6, TMEM184A, KCTD13, FICD, TFAP2E, SH3RF1, SMYD4, PLCL2, HSPE1-MOB4, IPO13, GAB1, SEMA3B, ZFYVE21, UQCC5, SPIRE2, NT5C2, BBX, EMC2, SLC39A13, PSMA4, CTNND1, SF3B1, MRM2, NDUFS3, WBP1L, RPL23A, MOB4, PTP4A1, PPP1R13B, EPN2, EIF3B, SFXN2, SERPINF1, GLYCTK, RILPL2, UBE2D3, EIF2B1, ESAM, ZNF664, PARP8, EMB, MTRFR, PBRM1, GPATCH11, DGKZ, CLP1, SLC27A3, LUC7L2, NT5DC2, TSR1, PTPRF, GID4, CRK, EIF5, SRF, LRRC37A, ATP6V0B, VPS33B, MAN2A2, MAPK3, BAP1, YPEL3, OR8D2, NDUFA2, REV3L, PPME1, MFAP3, PPP2R3A, NCK1, CNOT1, NEK4, MAN2A1, MVP, LIPT2, ELAC2, SNX8, CYB561D2, REEP2, ALPK3, PPP2R5D, RPS10, SNU13, LARP4, IQGAP1, GOLGA4, CREB3L4, NRGN, RPL13, GRAMD1B, VPS29, STAG1, CEBPZ, INO80E, IRF3, ANKRD11, ASPG, SMARCA4, MAPKAPK3, GALNT10, VSIG2, XRCC6, CTDSPL, GNL3, FURIN, SART3, PIP4K2C, NSF, ARFGAP2, PHF7

Column: 41467_2023_38140_MOESM4_ESM.xlsx-S6_uniquegenes_tx-B_UNIQUE_GENES
Caption: Fastq files from **1**  Supplementary Dataset 1-13
Genes (202): PRKD3, SLC27A3, DPH1, UQCC5, ARFGAP2, DCTPP1, ESAM, SMYD4, EPN2, PIK3C2B, ELAC2, ZNF664, TRIM8, OR8D2, GPATCH11, EPM2AIP1, SERPINF1, MRM2, ZNF408, RPL23A, CRTC2, MFAP3, VSIG2, SRPK2, RPL3, NEK4, EIF4E2, GAB1, NDUFA2, PALS2, PLA2G15, IK, EIF3B, PTPRF, NRGN, GOLGA4, OR8D1, CCNYL1, SFXN2, VPS29, ASPG, GALNT10, CTNNA1, PIP4K2C, SPIRE2, TMTC1, DGKZ, MATR3, BAP1, SLC19A1, MAN2A2, ARHGAP27, ZNF592, SLC43A2, BAZ2A, BZW1, TNNC1, PGM3, GLTP, C1orf216, CYB561D2, CNOT1, MTRFR, LARP4, MAN2A1, FES, PPP2R5D, RFT1, SLC68A1, CD47, PPP2R3A, VPS13C, SLC39A13, TFAP2E, EIF5, EIF2B1, GFUS, REEP2, GNB2, FICD, USP38, NSF, PGAP1, SEMA3B, WBP1L, CHMP1A, GABBR2, FANCA, NISCH, SRF, CREB3L4, ATP2B1, UBE2D3, REV3L, SF3B1, MARK3, ATP2A2, WDR6, HSPE1-MOB4, ARL6IP4, CLP1, ZFYVE21, PARP8, NDUFA6, KANSL1, LRRC37A, PLCL2, GID4, NT5C2, ANAPC7, KIAA0319L, MOB4, C2CD3, SART3, PPME1, IPO13, MAD1L1, UCP3, KCTD13, RFTN2, MAPKAPK3, MVP, ATP5MK, SLTM, SPG7, DESI1, SH3RF1, MSL2, XRCC6, GLYCTK, RNF38, RCBTB1, ALPK3, HARS2, GNL3, RPS17, MED19, SNU13, MNT, SRA1, CUL3, UBE2D2, NDUFA13, SFMBT1, ATF4, RPL13, THAP3, HYI, TMEM184A, RILPL2, LIPT2, CTDSPL, FURIN, BBX, RPS10, SMARCA4, CTNND1, RALGAPB, RCCD1, NT5DC2, STAG1, YPEL3, CCDC62, MRPS18A, CRK, VPS45, SPCS3, MAPK3, NCK1, KLC1, STAB1, PTP4A1, TBL1XR1, LUC7L2, ANKRD11, XPNPEP3, CEBPZ, PBRM1, PPP4C, PSMA4, PJA2, SNX8, EMC2, NDUFS3, INO80E, CISD2, TSR1, JTB, FRMPD1, MAIP1, ATP6V0B, PHF7, VPS33B, IRF3, WBP2NL, TRMT61A, IQGAP1, TKT, PPP1R13B, EMB, GRAMD1B, CDK10

Column: 41467_2023_38140_MOESM4_ESM.xlsx-S7_TWASloci_nonGWAS-Gene
Caption: Fastq files from **1**  Supplementary Dataset 1-13
Genes (15): LIPT2, FRMPD1, SLC19A1, EMC2, RCBTB1, UCP3, GID4, CCNYL1, RPS10, PIK3C2B, RPL23A, PPME1, C2CD3, GNB2, CTDSPL
